Paper: PMC9187713
Gene lists read by software from the paper's tables and supplementary files (Rummagene). Names were converted to human gene symbols, whatever the organism studied; row order is not kept.

Column: 41398_2022_Article_2006.nxml--Genes
Caption: = 4–7/group. All the oligonucleotide primers used in this study were listed in Table **1**  Oligonucleotide primers used for mRNA real-time PCRIL-1βIL-4IL-6IL-10NLRP3caspase-1ASCiNOSGAPDH
Genes (6): IL10, GAPDH, IL4, NLRP3, CASP1, IL6
